Gene lists read by software from the paper's tables and supplementary files (Rummagene). Names were converted to human gene symbols, whatever the organism studied; row order is not kept.

Genes (16): HPS6, HPS3, LYST, GPR143, HPS4, HPS5, HPS1, TYR, SLC24A5, DTNBP1, TYRP1, BLOC1S3, BLOC1S6, SLC45A2, AP3B1, OCA2
Column: BMRI2014-905472.nxml--Albinism
Caption: accumulation of melanin pigment over time. Almost 303 mutations in TYR are known [25] (**Table 1**)  Mutations detected for albinism associated genesTYROCA2TYRP1SLC45A2NDSLC24A5C10ORF11GPR143CHS1HPS1HPS2HPS3HPS4HPS5HPS6DTNBP1BLOC1S3BLOC1S6

Genes (15): OCA2, HPS5, GPR143, TYRP1, SLC24A5, NDP, TYR, HPS4, SLC45A2, HPS3, BLOC1S6, HPS6, DTNBP1, BLOC1S3, HPS1
Column: BMRI2014-905472.nxml--Gene

Paper: PMC4100393
